Source: Rummagene, which extracts columns of genes from supplementary tables. Genes are given as human symbols even where the study used another organism, and not in the table's order.

Genes (14): FLT3, CD9, CD34, ITGB3, IL7R, THY1, ITGA6, SLAMF1, ATXN1, CD48, CD27, ITGA2B, FCER1A, CSF1R
Column: 41586_2025_9041_MOESM4_ESM.xlsx-Sheet1-Antibody

Genes (118): SPINK2, CDC45, HMGB1, NRIP1, SELL, RNASE2, JCHAIN, PIMREG, KLF1, CD3E, GZMA, PROM1, CD7, HDC, RHAG, CEBPA, CD3D, UNG, PCDH17, MS4A7, SHD, CD8A, ZFP36L2, SLC40A1, FCGR3A, CA1, CASP3, MS4A1, MME, MAMDC2, CD5, VPREB3, BMP6, CD79A, FCER1A, NCOR2, CTSS, IL7R, CXCR3, HLF, SPARC, TYMS, CDH1, APOC1, TCF4, GINS2, CD163, FCER1G, ANXA2, VCAN, CRHBP, CD3G, EXO1, PRG2, FLT3, EBF1, KCNQ5, PLAC8, IL1B, CSF3R, SPI1, CD14, PF4, IGLL1, KLRB1, TCF15, FCN1, DNTT, LYZ, CD164, MKI67, CD19, CENPA, AHSP, TAL1, CXCR5, CD1C, MPEG1, CD24, CD2, MPO, TCEAL2, CDC20, KIT, HBB, GNLY, LST1, CPA3, KLRF1, CD33, CLC, CXCL2, CD86, HOXA3, PCNA, UCHL1, CD34, MDK, HBD, IRF8, CADPS2, KLRK1, KLRD1, HHEX, CDH7, CNTN1, S100A9, GATA2, MECOM, HOXB6, ROBO4, HEMGN, HOXA9, CRYM, TGFBI, HOPX, PLEK, NKG7
Column: 41586_2025_9041_MOESM8_ESM.xlsx-scTAMARA-Target

Paper: PMC12240852
